Paper: PMC8043394
Gene lists read by software from the paper's tables and supplementary files (Rummagene). Names were converted to human gene symbols, whatever the organism studied; row order is not kept.

Column: ppat.1009491.s010.docx-0-Gene
Caption: Real-time PCR kit (#CSA-01190; Bioline, London, UK) using the gene specific primers listed in **S1 Table**  Primers used for RT-qPCR in this study.(DOCX)  Click here for additional data file
Genes (13): CCL20, CXCL1, CXCL8, DEFB1, DEFB4A, DNMT1, DNMT3A, DNMT3B, HPRT1, IL1B, TJP1, TJP2, TNF
